Paper: PMC3964215
Source: Rummagene, which extracts columns of genes from supplementary tables. Genes are given as human symbols even where the study used another organism, and not in the table's order.

Column: oncotarget-05-386.nxml--Gene
Caption: WNT pathway analysis (Table **2**)  Results from WNT pathway and Cancer Drug Target real time PCR arraysGenes are displayed having fold changes either up- or down-regulated and a p-value >0.05. Known biological functions for each gene are includedCCND2WNT2BFZD4DAAM1FRZBWNT11SLC9A3R1PITX2KREMEN1NLKWNT5BTCF7L1DKK1SENP2CTNNBIP1CSNK2A1FBXW2WNT16BTRCDVL1GeneIGF2PTGS2CTSDHDAC11PIK3C2AAKT1
Genes (26): CCND2, AKT1, SENP2, WNT5B, TCF7L1, CTNNBIP1, CTSD, WNT16, FZD4, FBXW2, CSNK2A1, HDAC11, IGF2, NLK, DVL1, PITX2, WNT11, FRZB, DKK1, WNT2B, KREMEN1, NHERF1, PTGS2, DAAM1, PIK3C2A, BTRC
